Gene lists read by software from the paper's tables and supplementary files (Rummagene). Names were converted to human gene symbols, whatever the organism studied; row order is not kept.

Genes (21): APOA1, APOB, CFH, CFHR2, CLU, FGA, FGB, FGG, GC, GSN, KNG1, KRT5, KRT9, LPA, MYH9, ORM1, QSOX1, SERPINA3, SERPIND1, SHPK, VWF
Column: DataSheet_2.pdf-0-Unnamed_2

Paper: PMC11021711
